Paper: PMC7289074
Source: Rummagene, which extracts columns of genes from supplementary tables. Genes are given as human symbols even where the study used another organism, and not in the table's order.

Column: 41434_2020_Article_163.nxml--Target
Caption: reports have shown significant clinical benefits of adeno-associated virus (AAV)-mediated gene therapy for hemophilia [19–**2**]  Ongoing clinical trials of gene therapy in ChinaFVIIIFIXHBBPD-1ND4 (complex I)IL2RGFANCAADACYBB/NCF1ARSAABCD1
Genes (7): ABCD1, ADA, ARSA, F8, FANCA, HBB, IL2RG
